Paper: PMC7299932
Gene lists read by software from the paper's tables and supplementary files (Rummagene). Names were converted to human gene symbols, whatever the organism studied; row order is not kept.

Column: 41408_2020_335_MOESM1_ESM.docx-3-Gene
Caption: the combined impact of CNVs and coding mutations (see Supplementary Information and supplementary Figures **S1**)  Supplementary Information
Genes (56): EZH2, MEF2B, FLYWCH1, SOCS1, CREB1, TP63, PIM1, KMT2D, PIK3CD, TP53, AR, MTOR, EBF1, CD36, CASP8, BCL7A, SETD2, ADAMTS20, HDAC7, CREBBP, RNF213, FOXO1, CARD11, KDM6A, ADGRB3, LIFR, EP300, ERCC3, BRCA2, B2M, KMT2C, TAF1, XPO1, BCR, H1-4, TCL1A, IRF8, JAK1, ACTB, PCLO, MYH11, PASK, STAT3, CCND3, BCOR, RUNX1T1, STAT6, CD79B, CTNNA1, TNFRSF14, PDE4DIP, CSMD3, CDH20, ARID1A, TLL2, FAS
